Paper: PMC12382077 (part 1 of 2)
Gene lists read by software from the paper's tables and supplementary files (Rummagene). Names were converted to human gene symbols, whatever the organism studied; row order is not kept.

Column: 13046_2025_3516_MOESM2_ESM.xlsx-melnoma_cluster_markers-gene_name
Genes (1947): APOE, CTSD, RACGAP1, DNMT1, ATP5ME, H2AZ2, DUSP9, SETDB2, AGO2, SPPL2A, FMNL2, CTSK, ZNF704, APRT, PSMG2, FKBP1A, CENPF, PSAT1, POP7, DYNC1H1, PLK3, SEL1L, MRPL18, IFT25, SLC7A1, CALD1, ANKRD17, ZNF197, CEBPD, CTNS, GJB6, GPX4, CCNB1, LDHB, RPL32, VIRMA, BARD1, A2M, SGO2, VCPIP1, EP300, RIPOR2, TTC3, MSC, GTF3A, ITPRID2, ZMAT3, LMNB1, STON1, TAGLN2, CTSZ, MFGE8, FSTL5, BIRC5, CNPY2, HPS5, MAG, CKLF, GPNMB, YIPF5, CHD1, HMGN5, COX14, DNAJB6, ATP6V1G1, LRRC59, ORAI1, C1orf35, CCDC71L, ETV5, CDCA2, CENPA, CDKN1A, S100B, KPNA2, TJP1, RPS27L, NDUFB2, EIF3B, CLIP1, VRK1, PCMTD1, RRP15, MLEC, ATP1A1, RPL23A, NSD2, DSG1, LAMTOR2, GSN, TUBB4A, RPS28, LSM8, PIM3, PCBD1, FLNA, MED15, TUBB6, OAF, SYNJ2BP, HNRNPM, GPX3, ACTA2, SERTAD2, SUZ12, MCC, RAB3GAP2, TMEM106C, SRSF6, IMPA2, HNRNPA2B1, BRI3BP, FKBP11, JUNB, BAG6, RPL23, AOPEP, CCNL1, LSM3, SKA1, PIM1, EIF4EBP1, MLPH, UFC1, DPP7, AFF3, ABR, LAPTM4B, CDC45, DEPDC1B, PFN1, ZFP36L2, GSK3B, HRAS, TRIP11, NUDT1, PPP1R10, MZT1, KIF23, TPRKB, H2AC6, PSME2, AURKA, ECI1, RAD51AP1, MAD2L1, EIF4G2, ALDH3A1, DDX5, ZDHHC12, CPPED1, FABP5, MPDZ, PBRM1, ELOB, CLCA2, TFDP2, NCOA2, WDR3, MGAT5, TOMM20, MXD3, BRI3, TAOK3, PITRM1, PI15, SLC3A2, BTF3, C19orf33, ATP6V1H, TFDP1, G3BP1, LMNA, CHMP2A, GAS7, GRN, VDAC3, H2AC25, CDK5RAP2, TP63, EPHX1, NCAPG2, ANKRD54, SNRPD1, RPL7A, CSAD, PARPBP, RAB9A, ATP5F1E, PLAG1, ITGB4, PRRG4, TMEM59, DEPTOR, PTAR1, TYW2, USP1, MPC2, NKTR, ARF6, UGCG, ZNF791, ARHGAP11A, SLC20A1, SACK1D, IGSF8, CXCL14, CDC25B, SLC2A1, ADAMTS1, MEGF9, TCOF1, TET1, ZNF322, SACS, NMU, SNU13, ARSD, H2AZ1, DDX17, CYTL1, EIF3M, SNAI2, UQCRC1, SHROOM4, BNC2, NUDT3, CYCS, CBX5, CAPG, DCP2, MIS18A, CHD4, CAP2, RAB38, CA12, ST3GAL6, TGFBI, ASPA, ADD1, LMAN1, PRC1, METTL26, TYMS, CIRBP, ZBTB20, KLF13, TUBG1, MFSD12, TNRC6B, ACTB, ASAP1, ST3GAL2, CCDC50, MAGEH1, SF1, MYL12B, ADIRF, BRK1, RHOC, KIFC3, PLXNA1, FEN1, CCNF, LRRCC1, MNS1, SEC61B, PRSS23, ARID5B, IGFBP7, PABPN1, SOD3, ETS2, KIF20A, RANBP1, SDCBP, CD81, BIRC6, LRRFIP1, BRD4, RPL19, SNX30, MIS18BP1, RPLP1, IQGAP2, ABCA8, IGBP1, RBM25, TMPO, RBBP6, CDC20, MYLIP, BTG1, RPS27, BAZ1A, PSMB8, IER3, UBE2S, CCT5, MYCBP2, HMGN2, CALM1, ARL6IP6, NUDT15, HSPE1, UBR5, CCDC167, IPO5, SLC75A1, CENPX, RNMT, CD59, REST, PLP1, FUS, RPS14, ZNF750, NFKBIZ, TMEM179B, PKP1, CRISPLD1, ANLN, ZRANB2, LMNB2, HOPX, UFD1, HNRNPD, HMG20B, ATP5MK, COX6A1, TBC1D4, SRSF10, H1-4, EXO1, ZNF397, SBNO1, DBI, CBX6, PPP1CA, SLC5A3, GSTM3, SURF4, SELENOW, CLPTM1, CD36, GOLGA2, FBXO7, SMAD5, SPAG9, EIF4A2, CHCHD6, WNK1, TPI1, APC, AURKB, MED13L, GPX1, RNF13, CPM, GPR143, CENPE, SGCD, FARP1, MSH2, GOLGA4, SFRP1, TMA7, TRIM28, OTUD7B, PRKAR1A, ATAD2, KRT17, APOD, ABHD14B, RPL10A, BRCA2, TRIP13, NT5DC2, RRBP1, PEPD, SPRY2, MSI2, TPGS2, RAP2B, SUDS3, RNASEH2B, RFC3, LAMA1, LGALS7B, HACD3, TGFBR1, EIF4B, NBL1, ITGB3BP, ATP5MF, SRRM1, AKAP6, HEY1, KCTD3, NEDD9, EBP, METRN, IARS2, RPS13, TACC3, THRAP3, TM4SF18, ALDH1A1, TBC1D16, C2, USP51, DIAPH3, CAMSAP2, HSBP1, SOX9, HMGB2, ITM2B, SRSF2, GLG1, NNT, SPRED1, MPHOSPH8, CDCA3, ALDH7A1, CLCN3, SLC26A2, HLTF, MAFB, CEP350, CMTR2, AP2S1, NUCKS1, SMC3, RPS26, KMT2E, IGFBP2, RPL37, NCAPG, PGP, ACTN1, VPS29, B2M, MAGOHB, MZT2B, ALYREF, XRCC5, RPS4Y1, NFIA, TTYH3, JPT1, NPTX2, CSTB, ZNF91, ARHGAP11B, CD63, SOX4, PTTG1IP, ATP5MC3, SPARC, MCAM, DYNLRB1, MDM4, PERP, CHD6, CST3, GINS4, MYL9, AHR, SURF6, TMEM238, PLS3, PPFIBP1, DDX24, RREB1, MYBL2, CFL1, NCAPD3, ZWILCH, ENO1, LYPD3, PRDX2, H2AJ, LAMP1, TMEM97, S100A4, KCTD20, ADRB2, RTN4, PAICS, MCM4, VSNL1, PARP1, ZNF451, PRKX, BUB3, FDFT1, KCTD1, NIN, FAM120A, LAMTOR5, UPF3A, MYL12A, RBM39, ARID1B, PRPF40A, CA14, MACROH2A1, IFFO2, PSAP, TOMM40, SCAF11, SMC2, NAE1, SH3BGRL3, TANC2, HPGD, SLC4A7, PSMC5, BSDC1, RIF1, C5orf24, MGST2, LPGAT1, HOOK3, ERBB3, RANGAP1, TSPAN14, BAHCC1, OVOL1, TTC28, CNIH4, ZNF24, COX7C, HNRNPU, DEK, RAD21, NEK2, C19orf53, IL6ST, MAD2L2, SRP14, PLOD3, ESRP1, SAP30, PHEX, TACSTD2, ALDOA, GPATCH2L, STAM, SLC19A2, AFF4, TOP2A, RPS23, FMN1, KIF15, KIF2C, CACYBP, UACA, HIPK2, POLR2B, RPS6, SPP1, CAVIN1, CANX, CTHRC1, NCAPD2, PCDH7, HLA-C, WWTR1, UBC, DSTN, ITGB1, GGA1, SLC38A2, LAD1, PRP4K, TFAP2A, PRKDC, UBR7, PDLIM1, IRF4, SRM, NFE2L2, RPS3, YBX1, CELF2, ATXN7L3B, RPL14, RBM6, RDH11, PPIH, ARFGEF1, ZHX1, SLC52A2, PSRC1, SUSD5, EPS8, CYP7B1, AARS2, CYSTM1, DPM3, CFAP251, MECP2, TNPO1, STK25, CLTC, TGDS, SSR2, RAD51C, ENPP2, AFG3L2, RCN1, LARP1, UQCRB, RBPJ, HSPA12A, NHP2, HSP90B1, COXFA4, ID2, RHEB, DGKI, FOXM1, DBF4, TYRP1, CBR3, COMMD4, HNRNPK, EIF3L, MRPL51, ASPH, SLIRP, GPSM2, SGK3, PIH1D1, PTGDS, RPA2, BTG2, RPL18A, PA2G4, SHCBP1, CENPM, REL, TSEN34, PSIP1, EID1, RPL26L1, TNFSF13B, HEBP2, SIRPA, RBBP7, H1-0, RASSF8, PLPP2, ANAPC11, BRD2, PSMC3, CD82, ZNF281, LSM2, PTPRM, SETD5, VGLL4, SKP1, LTBR, TONSL, ZMYND8, POGZ, PLA1A, SLBP, SRSF8, FNBP1, ENSA, ZNF621, CALML3, FOXD3, DHFR, TTF2, MYH9, SOX5, UBE2T, FTL, CEACAM1, SAMD1, ANKRD10, KNL1, CKS1B, WSB1, DSG3, CDKN3, RPL38, SOD2, SLC24A5, RPS6KA3, RPL26, KCNAB2, RPS10, CCDC34, DNAJB1, OST4, FSTL3, ID3, SNRPE, ZNF638, SH3KBP1, AHNAK, RHOB, RANBP2, KDM5B, SF3B6, SRSF11, SRSF4, UBL3, HNRNPA3, KIF13A, YWHAH, RPL34, DHTKD1, SLC45A2, RHOBTB1, NAP1L1, OXA1L, H1-10, TNS3, TSTD1, ANP32E, NUDT8, NFIC, CD74, MMP17, POLR2L, MIF, NDUFS1, HPS4, SUN2, TMEM237, SPRY4, GMPR, ACTN4, NCOA3, BCAN, LSM5, PHGDH, AIF1L, FGFBP1, DSP, SCD, HDIP1, MIMS2, CKB, PPP4R2, MDC1, LAMP2, TEAD1, SMDT1, CEBPB, MICAL3, HLA-E, CSNK1A1, SOX6, CLEC2B, PRXL2A, TUBB2B, OSBPL1A, PKM, MICOS10, TSC22D1, MLXIP, PTMA, SLK, TOMM22, PPM1G, CSNK1E, XRN2, SNCA, BAZ1B, TMEM54, CTSL, ITGA6, PANK3, SKA3, GAPDHS, DSTYK, STOM, OPN3, RASA3, HP1BP3, MTR, THBD, UQCRH, NAV1, POLD1, GLS, NDUFA3, SECISBP2L, HNRNPF, TSPAN10, SLC5A4, ABL2, TECR, RFC4, RPS20, IFITM2, HAUS1, LAMB1, EGR1, H1-3, JARID2, BIRC7, SMC6, ATF3, CHADL, GCHFR, IRS2, NR6A1, CCND1, CPAP, KGD4, BRD7, PTCD3, RPL24, ICMT, ATP5MJ, BBLN, BEX4, PFDN4, PRPF38B, SORBS2, FANCD2, ZFP36L1, RPS8, ABCB5, LRRN4CL, RB1, HNRNPR, TTC14, U2SURP, BRCA1, TROAP, CREBRF, ROMO1, GPATCH4, GMNN, KANSL1, GNAI3, PMP22, MEX3A, EMP2, TUBA1C, ANKRD11, KNTC1, PAG1, FBXO5, DHX36, LHFPL2, RPL7L1, ZNF326, ANXA11, ZNF106, RO60, SON, C5orf15, MASTL, KLF10, TEDC1, SULT1C2, TRPV2, NAB1, RAP2A, UBAC1, TCF12, IQGAP3, TUBA4A, GTPBP4, ERH, CDC42EP3, HIRIP3, NUCLEOLIN, PDLIM4, GAPDH, MRPS21, RPS24, DDX39A, LSM4, GUK1, RPS11, SEC61G, PRKAR2A, DSC3, MZT2A, TUBB4B, FAU, MAT2A, GPM6B, GTSE1, MCL1, CNN3, C12orf75, SASS6, NUF2, SPTBN1, H3C2, BCL2L12, MAGED2, OSBPL10, ANKRD28, BCHE, CNKSR3, MT2A, PRSS33, PRRC2A, TARBP1, ATRX, VWA1, LONP2, BST2, CD99, JMJD1C, PTGES3, RPL9, KDM5A, KMT5A, SMC1A, LAMC1, ANXA5, HNRNPH1, DLG1, FN1, IGF2BP3, CHI3L1, TSPAN3, PCLAF, ARFGEF2, ZNF462, BCAP29, EVI5, ARPC2, USP9X, IARS1, WDR83OS, PLD3, COPS3, EIF3E, HYCC1, CDC6, EEF1D, SNRNP25, GAMT, DDX39B, SNRNP70, CDCA5, TMCO1, LYST, LY6E, ZFAND5, DYNLL1, JUP, WDFY1, TK1, ARAP2, RPL5, KIFC1, GRSF1, SPC24, PDAP1, KLHL24, RSL1D1, GOLGB1, COMT, ASAH1, S100A11, COX7B, PKMYT1, WWP1, BTN3A2, TAOK1, NDUFA2, VAMP8, TNFRSF14, NOL8, ZZZ3, CHEK1, ARPC5, HES1, ADK, RHOQ, CDH19, DUSP6, RPS18, MT4, EPRS1, ZC3H7B, RPL13, LPAR6, PHACTR1, ATP5MC2, MYL6, SEC31A, GNG2, IL17B, ROPN1B, MAPK1, IVNS1ABP, PKP3, HSPA8, EFR3A, RND3, CCNB2, UTRN, LUC7L3, RBM26, SPINT2, ZBTB38, VARS1, NSA2, ACIN1, UTP23, H1-2, OGT, RALGPS2, TRIM13, SLC23A2, SPART, ATP5IF1, EDNRB, CDKN2C, NDUFV3, RPS6KC1, MT1M, RPL39, THOC2, LPCAT2, PYURF, ZFP36, PTBP3, APP, CDCA7, NES, DYNLT1, SECISBP2, TMED10, F12, DSC2, RPS3A, CCNA2, PPP1R14B, C21orf58, BOD1L1, ORC6, SMARCA4, MMP2, PAXX, SERBP1, F2R, COX17, PCNA, RPL6, NRARP, AQP3, TGOLN2, PSMD14, XPO1, HADH, DNAJC15, HMGB3, SOX10, TAX1BP1, ZBTB37, HUWE1, MCM6, PDS5B, POLD3, OIP5, RFC5, SSX2IP, PPIF, CLTB, ITPA, SH3BP4, PIK3R1, SLC39A7, RPS27A, SGO1, BRD3, LEPROT, BAZ2B, CKAP5, ZEB2, CMC2, RPL28, DSG2, ERGIC1, TFB2M, CALM3, ANXA1, TNFRSF21, TBL1XR1, CLASP2, TMEM33, ADNP, SEPHS1, RALBP1, KIF14, ANKLE2, CDK1, IGF1R, HECTD1, TUBB, UHRF1, RHOV, PTBP1, WDFY2, CENPK, TERF1, SET, NUP153, TRIM56, EIF4G1, KIF4A, IL18, H2AX, GINS2, SRGAP1, CKAP2, ECT2, MBP, WASHC5, COX8A, SDC2, NFIX, APOC1, RPL22, CDKN2D, FBLN1, GASK1B, HSP90AA1, DDX3X, POLR2J3, NICOL1, CHAF1A, RORA, ANK2, CENPL, LRRC58, SEPHS2, USP49, VCL, HAT1, ASF1B, LRR1, MRPL41, CAPNS2, LGALS3, TMEM68, PPIB, HPF1, ATP7A, ARL6IP1, TNRC6A, DEPDC1, SNRNP200, FHL2, MYO10, ID1, PSMD2, HJURP, CYP27A1, CLCN7, PIMREG, SNRPD2, GATAD1, DERL1, CALM2, NOLC1, STK32A, EIF3H, DAXX, UQCR11, NUDC, AKAP9, EIF2AK4, SERPINB5, KIF26B, ATP5F1C, DHRS7, PPP1R15A, RPS29, CENPH, CALU, TMEM87A, MAP1B, HLA-DPA1, KIAA0930, LBR, VAT1, SAT1, CD9, H4C3, PMAIP1, ASPNAT, EMC2, HLA-DRA, RPLP0, IFI27, CCDC171, CKS2, DUSP1, SERINC3, LCOR, TLE5, PPDPF, RBM5, RPLP2, DDX21, DUT, SETX, SFN, TRIM27, TNFAIP3, LRRC75A, CDCA8, UBQLN1, LGALS1, C6orf62, GGH, PPA1, MCMBP, TBC1D7, IQGAP1, RFC1, FKBP10, PDCD4, DAB2, ELF1, PSMC3IP, LGALS3BP, PTPRF, PABPC1, MELK, HSPA2, COPA, DLK1, TRIB1, CHD3, GON4L, LIG1, TPR, TPM4, MIEF1, CLCN5, PRKD3, CSNK2B, HSPH1, KLF4, MAFG, LCP1, DSCC1, UBA1, PCSK2, SOX2, YWHAZ, LY96, ATP2B4, EEF2, TIMELESS, SLC29A1, DDX46, HINT1, SLC7A5, ZWINT, PHLDA2, CTBP2, ZNF148, P4HB, GLMP, ETNK1, DNPH1, KRT6A, PSMB9, HNRNPA1, VIM, FXYD3, RPS4X, TMSB4X, EIF3F, PLEKHB2, DNAJC9, CEP78, MAP4K4, NFKBIA, BUB1, ULK4, ZNF697, ACAN, PDE4B, SNCG, NRIP1, KIF22, EFHD1, TPPP3, AKAP12, PSMD1, SEMA6A, CDKN2A, FDPS, MND1, ODF2L, PTPN14, HNRNPAB, MCRIP1, ARGLU1, OBSCN, SPC25, IER2, PRPF8, ARPC5L, SERPING1, CKAP2L, TOMM7, TEX30, WEE1, TPX2, NUSAP1, TMBIM6, DAAM2, ENTR1, ATP1B3, VKORC1, RPS15A, SERPINA5, DUSP4, SFPQ, NEDD4L, GRK3, ROCK1, PFDN5, RPL21, PYGB, RPL30, CDKN1C, BACE2, RGS20, NECTIN1, BDP1, RPS17, MOK, WASF2, SLC25A36, DMXL1, CIP2A, NR4A1, NCOA7, ANP32B, EIF3A, DLGAP5, MMP24OS, ADAR, GINS1, CDK5R1, GNS, SLC39A6, TPP1, ST3GAL1, TRAM1, SLC4A2, SSR1, PDCD11, VMP1, JUND, TCF19, RABL6, HELZ, CLSPN, PRR14L, CDYL, RIMS2, FGD4, SEMA3C, DNAJC10, PGAM1, NACA, NCAPH2, EMP1, POLR2K, GTF2H5, KMT2C, UQCR10, PURB, NRBP2, FOXO1, DLL3, RPN2, SOS1, CCT3, CD55, KIT, FAM91A1, TMSB10, ATOX1, ACSL3, RPL31, S100A16, COMMD6, JPT2, GCC2, RCN2, CARHSP1, CRYAB, NDRG1, RPL29, GNG5, WDR76, CAND1, YWHAQ, ESCO2, WFDC1, SLC2A4RG, ANKS1A, PNN, CSTA, HSPA5, SPAG5, SSRP1, DNAJA1, P2RX7, CSE1L, CDK12, DSN1, SHANK3, DYNC2I2, SRRM2, SELENOP, SFT2D2, ALDH2, FOSB, SYTL1, DCAF7, FBXO32, SAPCD2, ATF6B, TPM1, UBL5, CRTAC1, RFC2, CSRP2, PCMTD2, CDCA4, TPT1, PAX3, ADGRG1, KNSTRN, GAS2, TM9SF2, LDLR, SRSF3, SAMD4B, SUPT16H, TMEM192, RPL11, NR2F2, MRPL44, STAT2, ILF2, ARHGAP5, RCAN1, RPS15, PSMG3, IRF1, LRPPRC, BTG3, NCKAP1, MYO5A, YY1, NOP10, DCD, PRIM1, NEFH, NDUFA11, GGCT, CCDC88A, NDUFB3, ZNF33A, ZC3H13, AGAP1, COL17A1, SIVA1, DOCK7, HMGXB4, FOXF2, TIMP2, MCM3, HLA-B, FBL, GDF15, TBCA, MSH6, KIF11, NDC80, APCDD1, FBXW5, PURA, KLF5, LAMB3, UBA52, TOPBP1, BRIP1, MBTPS1, NENF, MIA3, SNORC, ACP5, MT1E, ACSS1, IGSF3, RPL39L, ASPM, SMC4, SINHCAF, HAS2, WDR11, ENAH, RBBP4, QPCT, PMEL, KRT14, ROPN1, POMP, ZFYVE16, H3-3B, ASH1L, PNRC2, MID1, AEBP1, EZH2, TXN, UTP14C, HDGF, TENT5B, DTYMK, RALY, HEATR1, IFI16, PCBP2, CENPU, KIF3A, BMS1, MYBL1, MCM10, FRMD4A, DTL, TRIM38, MXRA8, CENPN, TMEM65, RRM1, CEP55, TAPBP, HEXA, IGSF11, RBMS3, MBD2, PBK, PRR11, YME1L1, BCAS3, RB1CC1, TLE1, SLC16A4, CDT1, PDZD8, VPS35, DONSON, MRPL57, KPNB1, NAA50, LY6D, RPL7, PRDX4, IDH2, MEGF10, CTNNB1, PIP4P2, H2AC11, GYPC, RAD51, CCDC14, CTSF, TAP1, EWSR1, TRIM2, KHDRBS1, PRMT2, PYCARD, CBR1, CCNE2, BCL2L13, AP1S2, PLEKHA5, FH, KRTAP19-1, CENPS, REV3L, TUBA1B, PHF19, NDUFB9, C1orf21, RAB14, IRF2BP2, MARVELD1, EOMES, NFATC2, RPL35, PTMS, DST, STX16, ZBTB10, POLE3, RPL8, EZR, KLF6, SEC62, LSAMP, RXYLT1, RPS7, NLGN1, ENDOG, S100A1, DDR2, ATAD5, TBX3, IRF6, CHCHD10, SMIM14, TMEM165, IL17D, SNRPB, LAMA4, NCAPH, TEX264, PRAME, DYNC1LI2, ARL4C, ATP6V1C1, HIF3A, PXMP2, ZNF22, ZKSCAN1, PCNX4, TGS1, GCNT2, VEPH1, SAE1, BUB1B, SUMO2, GPSM1, ATP2A2, ARL6IP5, MCM5, PAQR4, GNB2, BLTP2, SNRPA1, PLP2, TSPAN7, SERTAD1, RBX1, PTK7, FAM162A, SERF2, CXADR, GJB2, TXNIP, SERPINH1, DMKN, MPZL1, BCL2A1, TULP4, MLIP, CSGALNACT1, PLXNC1, IFITM3, PCDH9, DNAJC21, ADARB1, PCOLCE, POSTN, SUPT20H, SYNE2, CBX1, RPS12, DHCR24, RPA3, KRT1, HSPA1B, RPL3, KHDRBS3, TYMP, ZFR, EGFR, JAG1, UBALD2, PTPRJ, SOX7, PSMB7, STMN1, TRIP12, CD44, UBE2G2, SPRY1, TRA2B, HACL2, SLC35B2, DIAPH1, RAN, SAC3D1, RBL1, CHML, SCARB2, DAAM1, PDIA3, UBXN1, NCSTN, SNRPF, DNMT3A, NUFIP2, SF3B1, MLANA, GNPTAB, CDC42BPA, TXNDC17, HSP90AB1, POC1A, ATP5MG, HIBCH, FOS, H2AC20, PRRC2C, KTN1, MAP4, EPS15, RNF19A, RGS12, SPDL1, ATP5PF, RNASEH2A, NRM, MKI67, RNF43, TRIB2, USP34, RPS25, DCN, ANXA2, HMGN1, RRM2, KIDINS220, TAF7, HSPA1A, OGA, YIPF4, FEM1B, TMEM258, SLC12A2, VGF, YEATS4, CEP72, EIF5, MYO19, ATP11A, KHDC4, HLA-A, WARS1, MTDH, ACAT2, SRSF7, BHLHE22, MTHFD1, RPL35A, DDB2, S100A2, NAA25, CTSA, FAM53B, RPL36, BSG, SNRPG, S100A13, PHF20L1, RNF139, FANCI, SCIN, NDUFC1, RHOBTB3, RHNO1, PRRC2B, TYR, E2F1, FTH1, C6orf89, QKI, RPL10, TM9SF3, MAZ, RNF144B, SLC39A10, H1-1, PHLDA1, TBC1D14, SERPINF1, NF1, GABBR1, CPNE3, RPL15, KIF5B, ZNF618, CAMK2D, SYNCRIP, LMF2, ADI1, ACVR2B, NASP, NAP1L4, MARCKSL1, HELLS, HMGB1, MDM2, PACSIN2, PTTG1, H1-5, RMDN1, CHD9, RPL12, SRSF5, MCM7, AKR7A2, METTL9, CIT, RAB25, BPTF, KRT16, UBXN2A, KIF20B, LMO4, MGP, USP22, BPNT2, PMPCA, MBNL2, RPL41, OTUD4, WDR26, CEP170, EXOSC8, JUN, EHBP1, DEGS1, MARCKS, LRCH3, MYC, SKA2, GNG12, SUGT1, PYGL, PLK1, IKBIP, LRPAP1, LENG8, ZMYM2, PDIA6, PIR, FARP2, MFSD2A, GBP1, ZNF207, GSTP1, COX6B1, TPM3, NAGLU, NSD1, NRP2, LPP, BLM, FAM111B, KRT5, NOC2L, MITF, S100A10, CLMN, HINT2, SMARCC1, CENPW, INTS6, TIMP3, FSTL1, KIF2A, SDC1, UBE2C, FHDC1, N4BP2L2, TP53AIP1, NIPBL, S100A14, TRPM1, DRAM1, FSCN1, DNAJC13, RPL36A, RRS1, RAB2A, GPRC5B, COL11A2, AP3D1, MTURN, YIPF3, TRIM29, MED13, COL6A1, HMCN1, NUP50, RYR2, BOLA3, ATP6V1F, YTHDF3, TMSB15A, S100A6, RECQL4, TTK, TRAPPC1, ATP5PO, CADM1, MT1X, GDF7, DCLK1, DCT, SERPINE2, CD276, KRT10, TMEM98, NEMF, GRINA, CDC5L, GTF2I, CCAR1, CNST, INPP4B, MXI1, HMMR

Column: 13046_2025_3516_MOESM3_ESM.xlsx-microsatellite_vs_primary-gene_name
Genes (1892): GAPDH, MRPL3, PHACTR1, CCND2, MT1F, FMNL1, DDX5, AP5Z1, LAPTM4A, RPS19, PYGL, ETV5, MYLK, COL12A1, CD164, ANAPC11, UFC1, RPL28, DPYSL2, BANF1, RPS17, RPS18, PRELID1, MFSD12, MRPS28, ULK4, JCHAIN, STK24, YTHDC1, C1QBP, MAN1B1, ATP5PO, EMC2, DPP7, APLNR, RANBP1, TPSAB1, SLIT3, ITGAX, EVI2B, GABPB1, RASSF1, SPON2, PACS2, TMSB10, CD93, JAK1, PRKD2, FLYWCH1, MEA1, MRC1, HTT, CHPF2, TXNRD1, MMP17, CHRDL1, ARRB2, HSP90B1, TWF2, RAC3, ZNF335, MRC2, MOB2, GZMA, PEG10, TRIM22, ST6GAL1, INTS11, ANXA5, TCF4, BHLHE22, AKNA, CKLF, HIBCH, SMDT1, RGS1, S100A2, MRPL48, RGS12, C2, VEGFB, ARFGAP1, ALDOA, TCEAL8, CFAP410, SIGIRR, NIFK, NDUFB3, NRBP1, UBE2J1, CCT5, PPP1R18, SGSM2, MDK, DERL3, CXCL10, EIF3L, RPL6, CCT3, ADA2, CTSZ, FBLN1, CFLAR, ADCK5, VPS26B, BBC3, NR2F2, MFGE8, PEAR1, EML3, CDC42, MGAT1, MT-CO2, NDRG1, ITGB1, LYRM4, NBEAL2, NME1, ARHGAP45, SIRT2, TMEM176B, MRPL51, CIAO3, ENPP2, MDFIC, TELO2, ZNF106, SUMO1, MDH2, SCAP, CD81, SEC61A1, CFH, DMKN, FBL, MAN1A1, SNRPD2, MYO9B, TNK2, FABP5, PIM2, EIF3H, LBH, SYNPO2, SNRPB2, TMEM248, IFITM1, GPRC5B, IQSEC1, SPRY4, MADD, SELPLG, RAPGEF3, PLPP5, NPM1, RPL14, EMC10, ISLR, ICAM1, GPAA1, TENT5C, S100A6, SFRP2, CXCL16, HSPB2, PSMC3, PYCARD, TYROBP, TYRO3, HOXD13, ISG20, AHSA1, ZFAND1, TMEM123, KIFC2, ZCRB1, ARLN, ADI1, EHD2, MPG, UNC13D, SLC40A1, FNDC1, MRPS17, CRTAC1, LTAP1, PSMG4, RXRB, VPS4B, LLPH, SMS, TPRA1, SLC66A2, NIBAN2, EIF4A3, MYL6, ATP5F1C, KCTD12, ROCK1, VSIR, TOM1, RPL12, SDC3, PLEKHF2, SPPL2B, TAF13, RPL41, SDC2, FPGS, KLC1, ADAMTS1, TYW2, KRT5, APCDD1, DEF6, CPSF1, CD14, ETS1, PTP4A3, IFITM2, FLOT2, DAP, FBLN2, IFIT1, VARS1, NHP2, NINJ1, SORBS3, SNRNP70, CSPG4, HPGD, LGI4, TGOLN2, MRPS6, DCT, PTPRC, RHBDF1, ATF4, TCF25, STX10, TXLNA, BAALC, LCP1, F2R, GPX1, ATP6V0E1, RAN, C1QC, TAOK2, GNG11, UBA7, TMEM258, GM2A, EIF1, PPM1F, MXRA5, COL7A1, EPAS1, NEDD8, ATP5MC3, DLGAP4, CCDC88B, RPL18A, CNDP2, RNF175, SLC25A29, EBNA1BP2, MZT2A, RPL15, MPEG1, STEAP4, ELN, HLA-DQA2, TRMT112, LASP1, ARHGAP39, IFFO1, MSC, ACADS, EMID1, S100A9, B4GALNT4, FXYD5, SLIRP, MTCH1, ATP6V0A1, SDF2L1, RPS12, WWTR1, COTL1, HACL2, FAM20A, S100A16, S100A13, COMMD6, TBC1D4, SFN, TNFSF10, POLD4, UBXN1, CREB3L2, HLA-DQB1, OSBPL10, APLP2, TCN2, NAPA, HMGA1, CABIN1, MX1, ZYX, RUNX1, TAGLN, COX6C, SPCS3, AP2A2, SVIP, NCAPH2, VASN, GBP4, FOLR2, PTOV1, SLC27A3, HSPG2, EIF3F, SIL1, IGSF8, RPL23A, CD79A, SYTL2, DGUOK, ARSI, ENG, APOL3, ADAM15, VEGFA, CCND1, JAK3, KLHL22, CSK, IGFBP2, PYURF, B4GALT1, MT1E, RRBP1, BCAS3, RAB31, POLR1D, ZSWIM8, FCRL5, ITPKB, GBP2, CLCN7, POLR2A, ABHD2, BMP1, CD22, EIF4G1, RNF7, RPL18, RAMP3, DDOST, CHID1, LMAN2, RAP1B, JSRP1, GGT5, ILRUN, MANBAL, NRP1, FRZB, CSRP1, CBX6, RPS15A, MGST3, LYSET, MRPS25, LEF1, SOD1, CLEC11A, CD9, ZZZ3, PLA2G7, ZBTB20, PHGDH, BAD, WTAP, GBP1, MRPS23, DGCR6L, BST2, CAVIN1, CTSB, MED15, DUSP1, ARRDC2, FHL2, IGSF11, HSPH1, BEX4, S100A8, EIF3K, IQGAP2, WFS1, MED16, H2AC25, GYPC, PSAP, LTBP2, HLA-DMB, RPL3, CIMAP1B, RAF1, TYMS, RAC2, RPS6KB2, NAGLU, EMP2, NDUFS8, NDUFB4, MS4A6A, ADD1, TSSC4, RPL34, PITPNM1, FBXO7, SLC12A9, EBPL, SHANK3, IRF4, PPP1CA, TREM2, C3, STARD3, POLR1C, PALLD, PSMB8, THOC7, FN1, MMP9, DYNLRB1, PLVAP, ITGA7, RBX1, LRRC32, GAS2, CAP2, TOMM20, DAAM2, OXA1L, METAP2, THBS1, EMC4, INF2, SPARCL1, CHMP1A, WDFY1, RGS3, YBX1, ANXA2, PARK7, SAR1B, DBN1, STK17B, ADPRHL1, COX17, RBM3, CRYAB, APOE, TSC22D3, MRPL15, CEBPD, FTH1, SAP18, FHIP2B, TSPO, DAG1, NID1, SEMA3D, RPL29, CMC1, IL1R1, HNMT, OXLD1, RCN3, CLIC4, MRPS18B, MFSD1, EGLN2, SCAND1, HIPK1, MRPS33, COL5A1, ANKRD13D, BCL2L1, TXNDC11, RHOT2, COX7A2L, MRPS7, TMBIM1, BIRC7, MT-ND4, SF3B6, TOMM5, SGK1, DNAJC13, RPL32, CD163, ERAP2, ROPN1B, NAP1L1, PDCD4, TAP2, CCM2, TMEM160, NUMA1, LRMDA, PXN, IER5, GNG12, ATP2B4, SNRPC, MT-ATP6, PNISR, RPL22, RPL38, HAS2, ERH, ENY2, IL32, IL6ST, PPA1, MYO1F, GNL3, CLDN5, TNFRSF1B, EVA1A, ATP6AP2, TSC22D1, LYL1, ANXA1, KIF26B, CLDN1, RPS15, HEG1, SUPT4H1, NUCB1, ACP5, ZFTRAF1, SUSD5, YKT6, RPS27A, ABR, FMN1, SHC1, NDUFA6, YWHAE, ATXN10, HLA-A, NDUFB9, PDLIM4, WDR83OS, QKI, CIC, IAH1, SYMPK, RPS23, RPL31, RNPEPL1, LPAR6, MIB2, CLEC2B, TUBGCP6, GLO1, MAN2A2, CYBA, MRPL14, NDUFC1, MRPL20, ARRDC1, SPG7, LMF2, TUBA1A, GPX4, ADGRA2, TPT1, CCL19, MGP, SCRIB, DAD1, CRIP1, SRGN, MOK, ATP6V1E1, RPL7A, HDAC7, ATP5PB, PECAM1, UBE2L6, VDAC2, NDUFB11, RSL24D1, YWHAQ, RACK1, PIGQ, MLANA, GSN, SRM, COX7C, SNCA, SLC27A1, TPD52L1, PLD3, LYZ, TSPAN4, RPL23, DENND2B, CMTM7, UPP1, SPP1, FSTL5, RAD51C, ADGRG1, STK10, SNRPD1, LAIR1, TPM1, PEX2, NCLN, SMPD1, MICALL2, CAPN1, CCT8, KIRREL1, OS9, SMAP2, PTPRM, FBXL15, CNIH4, MYH9, GRN, COL11A2, PLXDC1, ACTR2, OCIAD1, POR, SLFN5, TXNIP, ZFP36L2, ITGA3, DNAJB2, NELFB, RPL10A, TAF9, ARHGEF2, GTF3C6, TMA7, MFAP4, NUDT22, HHATL, RPS29, TRIM26, TCEAL4, CCN2, HAGHL, ATP5MK, HSBP1L1, COX5A, HIF1A, PNPLA6, B3GAT3, PI3, CLPTM1L, ECE1, TRMU, JUP, TKT, MT-CO3, CD151, RNASET2, ITGB4, TNFRSF4, CHCHD6, CFD, MIF, ACKR1, S100B, MRPL12, DNAJB9, PRDX6, UQCRC1, JAML, CACYBP, LITAF, LYPLAL1, ERBIN, FBN1, NCF1, PBXIP1, IRF3, H2AC6, TINAGL1, NDRG2, PREB, AHNAK, OAF, PARP10, C1R, OPTN, LGMN, ADGRF5, ATP6V1G1, EIF3D, ANTXR1, TBC1D2B, ADCY4, SPINT2, ELK3, ABHD12, BBLN, CHLSN, CXCL9, CLDN19, HEXA, CCDC50, RPS9, PRKD3, MS4A4A, RPS13, HLA-B, CCN5, FLNA, MRPS21, ADAMTS2, SPSB3, NOP16, RPL19, BNIP3, CAPG, KTN1, MRPL41, ACTG1, CCDC85B, CLSTN1, GJB2, EIF4G2, JAGN1, LHFPL6, HSPB1, RPS6, RPS28, A1BG, TIA1, COXFA4, CCL21, PFDN6, HSPE1, PDIA4, NDUFB2, TMEM59, HP1BP3, RRS1, CHPF, IL16, PLAU, COMP, KRT16, XBP1, SPNS1, EIF4E2, NDUFV1, CCL4, NKG7, LIMD2, PCBD1, MAD1L1, H1-10, STOML2, TPI1, GLRX5, CALR, HLA-E, TIMM17B, TGFB1, CDK5RAP3, MBP, SPTAN1, WIPF1, ATP2A3, GDF15, ROPN1, LSP1, PODXL2, C1QTNF6, HSPA1A, SRP14, ZFAND5, LRPAP1, POLR2K, GBP5, SLC38A2, ENO1, RBM6, CCNB1IP1, IMPDH2, TLE5, APP, ANPEP, TNIP1, UNC45A, RPL9, BOLA3, GNG5, NANOS1, JUNB, SGTA, PTRH2, F13A1, LZTR1, APOD, ADGRE5, CCT4, WNT5A, TAMALIN, ANTKMT, SOAT1, GIPC1, INTS1, MSR1, DOCK6, CD27, HLA-F, MAGEA12, SOD2, C1orf122, ABHD17A, RPS16, RPS6KA4, LRP1, SCARB1, GMPPA, SELENOW, PRR5, FKBP9, NUDCD2, TNC, DEPTOR, EMC6, PSME2, NICOL1, TSPAN10, BTG2, RPS3A, CLTB, SRI, SESN3, KIAA1755, TAX1BP3, MBD3, GIMAP7, NR1H2, TBCA, DNM2, SNCG, RSRP1, RPLP1, SEL1L, TAPBP, ICAM2, VPS28, AMDHD2, PRKAR1A, ATP5ME, KRT6B, PLOD1, MRPL40, CORO7, RHBDF2, FES, MKKS, MFF, PRDX1, CDK4, FKBP11, PTPN6, MZB1, EXOSC8, ID1, GPX3, MAF, ZEB2, ACADVL, CIAO2A, LAMA5, FAM234A, YBX3, RTRAF, GPC1, TGDS, HCST, MT2A, IL17D, RPL4, RPL35A, TYMP, LAPTM4B, SH3BP2, MSRB2, FSCN1, RHBDD2, ESD, PHLDB1, ARRDC3, VGLL4, SERINC1, CD46, HLA-DPB1, FAM162A, RHOC, IGFBP5, ANKRD12, GABARAPL2, RTN4, COL5A3, GUK1, LONP1, BCHE, CRISPLD2, HLA-C, GLRX, SETX, CD37, MRPL28, PTEN, CENPX, TRABD, LAMTOR5, NDUFV2, RPS10, ATP6V1B2, SH3KBP1, TBC1D7, NDUFAF2, ARFGAP3, OLFML2B, ELOC, RARRES2, LMNA, WASHC1, CSF2RB, EMILIN1, TPM4, INPPL1, STXBP2, SDHAF3, SLCO2B1, RPL27, IFITM3, C1QB, KIF5B, SMG5, CDKN1A, TCIRG1, STAT1, VIM, HEY1, CTSH, FHIT, ALDH16A1, CELF2, PHB2, SIGLEC1, EIF3M, NDUFS7, SERPINA5, GBA1, AP1B1, GUSB, PKD1, STING1, MGST1, SPARC, RPS26, NOTCH1, DDX3X, MCL1, NOL7, PA2G4, NDUFS4, KIAA2013, CYBC1, CXCL14, IRF1, PTTG1IP, RNF166, CERCAM, SNU13, CHMP5, PNRC1, MOB1A, RAMP2, FAM89A, MAN2C1, TGFB1I1, SELENOM, AKAP8L, RPL26, RABGGTB, MAGOH, GLIPR2, COL16A1, SULT1C2, AHR, PAXX, B2M, BGN, KIF21A, RNH1, TIMM50, KRT17, TMEM119, RPL22L1, RPL10, AK2, RPS27, DGAT1, LAMP1, RPS25, SNX17, SOX10, ZFP36, UQCR10, SMIM26, NPDC1, ZNF703, DAPL1, ETS2, ARHGAP4, BTN3A3, NAA38, ATP5F1E, CYB561A3, SOX18, WIPI1, CHI3L1, IGF2, AGTRAP, SBF1, COX6B1, GCSH, LAMB2, USP20, MRPL57, SLC12A7, MT1A, SSR4, ECSCR, RPL36A, S100A1, ABCA8, PHC2, RPL7L1, IGFBP7, NSA2, UQCRH, CDC123, EHD4, MAPK8IP3, SLC25A6, NFATC4, SDC1, PLEC, TMEM98, RPL36AL, TMEM50A, IFI27, HMGN1, WDR1, MAGED2, HSBP1, STAT5A, GNS, CRLF1, AP1S2, MT1M, TSPAN7, CYB5R3, SLC52A2, MYL12B, ACAP3, COA4, CHD3, RPSA, PHF1, PFDN2, PCOLCE, ARF6, COL22A1, ROMO1, TNFSF12, CD3D, MYDGF, CCT2, SNRPF, PDGFRB, STOM, SNRPE, SSBP1, TRIB1, COL1A2, TRPM2, NOTCH2, EDNRB, SAMHD1, SPTBN1, HLA-DPA1, YIF1B, MCF2L, RPL5, C19orf53, SEL1L3, CORO1B, EIF4A1, RPS21, ATP5PF, PLPP1, BEX3, CRYL1, SKP1, HLA-DMA, SEPHS2, LCP2, SNX10, CLUH, DUSP9, SPRY2, CLTA, SEC11A, PLXNC1, RHOB, CDH11, CD59, HTRA1, LTC4S, MRPL36, CORO1A, RPL11, GTF3A, GIMAP6, ATP5MF, MC1R, FUCA1, CYGB, CCL5, MSN, RNASE1, TYRP1, QDPR, DNAJC15, CENPT, RGS5, PRXL2B, SLC15A3, RPUSD3, RPL13A, HDLBP, COL6A3, MRPL45, CASP4, MVP, CDC42EP3, EEF1B2, SLC6A6, PDCD6, SCYL1, NUBP2, SHFL, CMTM3, H2AZ1, NDUFA1, RBMS1, CPXM1, ID2, MRPL54, PHB1, LAMTOR4, CDKN1B, ZNF706, SOX6, SUPT5H, LTB, RMDN1, MACF1, MMP15, RHOG, MEF2C, HK1, TPD52, CDC50A, SUMO2, TAP1, MAP7D1, HLA-DRA, RNF114, CARD16, FKBP2, RPL35, CLNS1A, EFEMP2, ACAP1, CALD1, ACTA2, NOTCH3, LGALS3, NOP10, TOMM22, RASSF4, CD34, HIBADH, FERMT3, HNRNPH1, SOD3, VCP, GJA4, RPS8, HCLS1, CCPG1, POLRMT, C1QA, LY96, PMEL, AGPAT2, KDELR2, PSMD2, PTPA, DOK2, TACC1, RABL6, ITGB5, TOMM7, NFKBIA, CSNK1A1, ZNF33A, OGDH, DAZAP2, FCGR2A, ARMCX1, TIMM13, FKBP8, RPL8, COL5A2, RIPOR1, RPS5, MLLT6, HYOU1, RTL8A, LMO4, ATP5MC2, MAG, SPHK1, ABT1, MIIP, DGKZ, TSPAN6, ARHGDIB, IRF8, TMBIM6, GASK1B, FRMD4A, HLA-DQA1, HES4, IDH2, OLFM1, COA6, MVD, TATDN1, MBNL1, ARPC1A, SEC61G, ZAP70, SVIL, FKBP3, CD99, NAGK, HSPA8, GSTM3, NES, ADIRF, FAM89B, CPA3, ABCB8, AGRN, OGFR, TMEM259, PFDN4, SELENBP1, LUM, RPL37A, COL9A1, ATG4B, CCS, ATP6V0B, RPL7, RPL13, CCL4L2, LDHA, COL3A1, MT-ND3, COX7A1, GLG1, MAPK3, CAPZA1, SLC39A7, FSTL1, AQP1, KRTDAP, PRDM1, TIMP2, CDK2AP1, NOB1, SLAMF8, PFKL, SNRPG, EEF1A1, H2AJ, UGCG, SIGMAR1, RPL36, RAP1A, CSAG1, PIK3IP1, ADGRL4, LAMC3, RPL24, NUCKS1, TBX2, FASN, PHLDA3, DCXR, IGLL5, REX1BD, CENPB, PSMB5, SULF2, EIF3I, ARAP1, CTSK, ECM1, SRRM2, DAPK3, S100A4, CPXM2, SELENOO, MT1G, RBM8A, FCGRT, HYAL2, WWP2, TMEM14C, ABTB1, SELENOP, KRT1, CDC42SE2, NME3, SPI1, IFT81, BCR, ASAP1, TMSB4X, COL1A1, ST13, BMF, PIEZO1, LTBP4, DUSP6, ACTN1, SOX13, ELL2, FKBP4, RPL30, VPS13C, ID3, ARL4C, TUBA4A, MFAP2, NFKB2, CCL18, VAMP8, PLAAT4, MAP3K6, BSG, CNBP, MAGEF1, TMEM176A, GMPPB, SLC2A4RG, COXFA4L2, TECR, AIF1, TUBGCP2, VCAN, GNB2, ITM2C, SYVN1, RPLP0, LSM3, PRPF8, GSTP1, TPGS1, ITPRIPL2, ADH5, NCBP2AS2, S100A10, MMP14, FZD9, FAM20C, NBDY, CALHM6, GJA1, KLF13, MFAP3L, TLE3, GNL1, IL10RA, LDHB, SLC3A2, KRT14, BCL2L13, PDXK, HLA-DRB1, ITGA5, TMEM14B, BCAN, SEC14L1, UCP2, CNN3, EIF5A, PPP1CB, PTRHD1, CTSS, UBA52, SMIM20, ABCA7, CYTH4, ELK4, MAPKAPK2, PTGDS, LYPLA2, CDK2, ITM2A, NEDD9, HSPD1, CCDC80, SNAI2, WARS1, VCL, ITGA6, TNS2, HDAC5, PGK1, VAMP5, TNFAIP2, PKN1, VOPP1, CD53, TMEM204, USF2, CD55, SLC39A4, NCF4, MYO1C, PDLIM7, PLAC9, GRAMD4, SH3BGRL3, TP53I13, LAGE3, SLC43A3, PLPP3, MMP2, HAPLN3, MXD4, PLCG1, NHERF2, PLEKHM2, NBL1, BTF3, CD2, SLC16A1, RPS2, CDK10, CDKN2A, RGL2, CHMP2A, CHCHD7, TJP1, SHISA2, GNAI2, RALY, ANXA6, EVL, FLOT1, NACA, BAG3, VWA1, PRRC2A, LY6D, COL4A1, WASF2, COLGALT1, ATP6V0D1, C11orf71, POSTN, NDUFAF8, ROBO1, HSPA9, LST1, HERPUD1, FCER1G, EMP1, CXCL12, SLC38A10, DPEP1, DNAJA1, MT-CYB, BCLAF1, NDUFC2, PPP1R12C, CSTA, IRAK1, NNMT, VDAC1, RHEB, KRT6C, WDR81, SNORC, PIGT, PTMA, THY1, APOL6, NDUFAB1, MXRA8, TMC6, SH3GLB2, HPS5, DYNLL1, RASSF3, MMP11, UBC, IGFBP4, PLXND1, CD248, NPM3, STAT2, MORF4L1, EFHD2, PIP4K2A, NEDD4L, EEF1E1, MRPL21, AKAP13, CSF1R, PFDN5, CALML5, LAPTM5, ITGAV, NISCH, A2M, POU2AF1, ACTB, ESAM, RAP2B, HSP90AA1, TKTL1, MAFB, TM4SF1, RPL17, SELENON, GAPDHS, PSMB9, GSTO1, QSOX1, ATP5PD, RELA, KIN, IMP3, CAPZB, TLN1, TBC1D16, EGFL7, TYR, TMEM184B, GTF2A2, RABAC1, PLEKHO2, SRPRA, MRPL13, RBIS, CDH5, ZMIZ2, PRELP, CYP27A1, LGALS9, CTSF, GSDMD, GAS6, PPIA, ARSA, RPLP2, DBNL, SZRD1, SERPING1, SDF4, PRDX3, SLC25A3, AXL, PLXNB2, MYL9, NECTIN2, SOX4, HCFC1R1, CALM1, TUBB2B, HLA-DOA, FBXW5, THBD, CSNK2B, TXNDC5, SEM1, BCL2A1, COL15A1, MT-ND1, ABL1, TMEM68, STAB1, ZFAND2B, CTSD, PLEKHO1, PLXNB1, SYNGR2, IFNGR1, VPS51, NCKAP1L, SFMBT2, LAMP2, GPR143, SULF1, CD52, LGALS1, ST3GAL4, DUT, LAMA1, RPL39, BTN3A1, CLU, GBE1, VCF2, RPS4X, RPS27L, LTBP3, QPCT, NOSIP, LRP10, RPS24, TTR, PLXNA1, BRK1, ADD3, STK11, LSM5, JAG1, RPL21, TRPM1, MT1X, FAM50A, MBNL2, POLR2L, RHBDD3, APOL1, TRPV2, TBC1D10C, VWF, MS4A7, RPL37, NLRC5, COL18A1, RXRG, LMTK1, RAB40B, ADAMDEC1, MRPL58, PODXL, COL14A1, TP53INP1, APEX1, FN3KRP, ARID5A, GOLIM4, OSTC, RAB38, CEBPA, PRNP, EOMES, VAV3, NSMCE2, SYTL1, ATP5MG, IDS, AEBP1, TNFRSF18, CKS1B, AOPEP, ARFRP1, SBNO2, SLC25A4, COA3, RALGDS, HMG20B, CTDSP1, SORBS2, RSL1D1, KIAA0930, TXN, TGFBR2, SFRP1, RPS14, ATP1A1, GAA, ATP5F1D, HIF3A, FMOD, EEF1D, DMAC1, HINT1, BFAR, ADSL, NRN1, COL6A2, NHERF1, BMPR2, PLA2G15, EHBP1L1, SGSM3, DCN, CAP1, SIPA1, SLAMF7, HM13, FAP, SCPEP1, CUL9, CTSA, LRRC1, SCRN2, NUCLEOLIN, RPL27A, TNXB, TSPAN9, CPVL, EIF3E, TPSB2, ANKRD28, AKR1A1, FYB1, BCAR1, HMOX1, TES, SPAG4, CD68, PRCP, CHPT1, AHCY, RPS20, SNRPD3, MARCKS, NPL, SGK3, ATP5MJ, FTL, PTPN12, HSP90AB1, KHDRBS3, ARHGAP1, FLII, KRT6A, CD79B, UQCRB, RGS20, PARP14, DDT, CNN2, UNC93B1, REXO2, GRK2, FASTK, PCBP4, HHEX, COX7B, CTSG, TOP3B, SERPINE2, PODN, LIPA, CFAP68, TSPAN8, MICAL1, DDX17, PITRM1, TIMP3, PGAM1, KLF2, SLPI, AKR1B1, KIF17, CNPY3, LIMS2, EPS8L2, NDUFA7, ARHGEF1, PTBP3, CSTB, NCOR2, NQO1, PRRX1, PIN4, TUBA1C, MLEC, COL4A2, MEGF6, NDUFAF3, TRIB2, TUBB4B, UBD, CIB1, FBRS, ESRP1, MYC, NELL1, ZFP36L1, SUN2, S100A7, CST3, GLB1, SLCO2A1, PFDN1, P3H1, CPE, COL6A1, STARD5, TMED9, YWHAZ, BRF1, CTNNB1, PDGFRA, FGL2, TRPC4AP, PI4KA, CD74, RPS7, THBS2, SPRR1B, C1S, PMEPA1, NR0B1, TRAPPC1, DDAH2, ARPC4, ITGB2, HDDC2, ITM2B, ZFYVE16, CEACAM1, NAPRT, CYBRD1, NOP56, FGFBP2, TNFRSF1A, RPS3, CHCHD2, PPP6R1, TXNL4A, MT-CO1, KRT10, LCK, GAK, HSPA2, GMFG, POMP, PDCD5, NAA20, MAP3K11, SLC44A1, ARHGAP27
